Paper: PMC6267357
Gene lists read by software from the paper's tables and supplementary files (Rummagene). Names were converted to human gene symbols, whatever the organism studied; row order is not kept.

Column: ijerph-15-02430.nxml--Relationship_between_Variables
Caption: **Table 2**  Weights and standardized regression weights for womenEstimatePAMDTOBVO2MAXCLEIIRPMURMRSCEC
Genes (8): ERMAP INSR NR3C2 PRB1 QPCT SERPINB1 TOB1 UCN2
